Paper: PMC10876254
Gene lists read by software from the paper's tables and supplementary files (Rummagene). Names were converted to human gene symbols, whatever the organism studied; row order is not kept.

Column: cm9-137-431-s001.xlsx-Supplymentary_Table_3-Supplymentary_Table_3_3069_SNP-gene_pairs_with_FDR-P_0_05
Genes (319): AASDH ACAA2 ACCS ACE ACOT4 ACSM1 ADAM32 AGA AGAP4 AJAP1 AKAP3 AKR1B15 ALG1L2 AMDHD1 AMH AMIGO1 ANAPC13 ARHGEF19 ARHGEF35 ARL16 ARMC9 ARSA ART5 ASXL3 ATG10 BBS2 BEND6 BEX5 BKGD BMPR1A BORCS7 BTN3A2 BTNL3 BTNL8 C17orf100 C19orf44 C1QL3 C9orf43 CABCOCO1 CARNS1 CBLN3 CCDC134 CCDC163 CCDC32 CCDC60 CCDC74B CDA CDC26 CEACAM18 CEACAM21 CENPU CHIT1 CHMP4C CHRNE CHST13 CHURC1 CIB2 CLBA1 CLEC12A CLEC18A CLEC4E COG4 COPG2 CPA5 CPN2 CPNE1 CRYBB2 CSMD1 CST2 CYP3A5 CYP4F11 DCTN5 DDX11 DDX3Y DDX51 DDX59 DECR2 DEFB1 DEMA1 DNAAF19 DOCK7 DRC8 DRICH1 ECT2L EEF1AKMT2 EFHB EIF1AY EIF2B2 ENOSF1 ERAP1 ERAP2 FADS2 FAHD1 FAM53A FANCL FBLL1 FBXO39 FBXW8 FHAD1 FLG FN3KRP FOLR3 FOXRED1 FTSJ3 FUT2 GAA GATM GBP3 GBP7 GLB1L2 GLIPR1L2 GNMT GPX7 GRK4 GSDMB GSTA1 GSTM1 GSTM2 GSTT1 GSTT2 GTF2A1L GTF2H1 GUCA1B HEATR4 HEBP1 HEMK2 HIBCH HORMAD1 HSD17B12 HYAL3 IFI27L1 IFIT5 IRF5 KCNS3 KDM5D KIF6 KLHDC7A KLRC2 KRT1 KRT39 KRT83 KRTAP5-2 KYAT3 LARS2 LDAF1 LDHC LEKR1 LIN52 LRGUK LRIG2 LRRC23 LRRC37A2 LRRC61 LRRIQ3 MANBA MAPK13 MASTL MCOLN2 METTL27 METTL4 MGMT MMUT MORN4 MRI1 MTHFS MTRR MUTYH MXRA7 NAAA NAGLU NBPF3 NDUFS5 NDUFV3 NKAIN2 NLGN4Y NMRAL1 NOM1 NOMO3 NQO2 NSA2 NSUN4 NUDT2 NUP62 OR2A7 OR7D2 ORM1 OSBPL5 PANK1 PAPSS1 PAX8 PCYOX1L PDE4C PEX6 PIGP PIN4 PNLIPRP2 POLE4 POLR2J2 POMZP3 POU2AF2 PPIL3 PPP1CB PRMT7 PROC PROCA1 PROZ PRPH2 PSRC1 PTGR2 PTPN5 PYGL PYROXD1 PYROXD2 RASGEF1B RCVRN RDM1 RETNLB RGS12 RGS6 RHCE RHD RIPOR2 RNF157 RPL9 RPRML RPS26 RPS28 RPS4Y1 RRP7A SATL1 SAXO2 SCAMP5 SFMBT1 SH3YL1 SIGLEC11 SIGLEC12 SIGLEC16 SIRAL2 SLC13A4 SLC1A1 SLC22A5 SLC25A41 SLC26A8 SLC2A5 SLC2A8 SLC44A5 SLFN5 SMTNL1 SNX16 SNX32 SOHLH2 SPATA20 SPSB2 SRD5A3 SRR ST7L STK35 STRC SUCLA2 SULT1C3 SUSD2 TAPBPL TAS2R4 TBC1D2B TFB1M THAP5 THNSL2 TIMM10 TLCD3A TMED6 TMEM232 TMEM80 TMSB4Y TNNI1 TPSD1 TRAPPC4 TRIM4 TRIM63 TRIM66 TRIT1 TSPAN10 TTC12 TTC32 TTLL5 TTLL9 TYW1B UCN3 UGT3A2 ULK4 UNC5D UPK3B UROC1 UROS USP9Y UTY VAMP1 WARS2 WASHC2A WDR55 WFDC10B WFDC13 WFDC3 WFIKKN1 XKR9 XPNPEP3 XRRA1 YY2 ZFAND2A ZFP57 ZFY ZMYND12 ZNF117 ZNF266 ZNF334 ZNF554 ZNF584 ZNF764 ZNF880 ZNG1A

Column: cm9-137-431-s001.xlsx-Supplymentary_Table_4-Supplymentary_Table_4_Genes_associated_with_CRC_suvival_in_both_GSE39582_and_TCGA_dataset
Genes (220): ACAT2 AGGF1 ALDH4A1 AMD1 ANKS4B ARSL ATG7 ATOH1 ATP5PD ATP6V1G2 ATPSCKMT BRIP1 C14orf119 C20orf203 C2CD4A CASP14 CASP3 CCDC13 CCL22 CCNB1 CCT2 CDC25C CDC42SE2 CDCA2 CDCA7 CENPK CEP20 CERS6 CHDH CHPF CLCC1 CLCN3 CNOT10 CNOT7 CNTNAP1 CNTNAP3 COG2 COQ2 COX11 CPSF6 CSTF3 CXCL11 DCAF8 DCTPP1 DEPDC5 DIAPH1 DIMT1 DIP2B DNAJB2 DPY19L1 DRG1 ECHDC1 EFNA2 ELP6 EMP2 EPB41 EPHB2 ERAP1 ERI2 EXOC3L2 FABP3 FAM219B FASTKD1 FGF19 FH FKBP5 FUT4 FZD3 GART GAS6 GCDH GDI1 GEMIN5 GGT6 GINS2 GIPC2 GJB6 GLA GLCE GLMN GNL3 GNPNAT1 GPD1L GSPT1 GSTCD GULP1 H2BC21 HENMT1 HIRA HMGN2 HOXC6 HPD ICOS IER5L IFNLR1 IL17RB IL22RA2 INHBB INTS12 INTS2 ITGA7 ITLN1 JDP2 KCNJ4 KDM1A KIF15 KIF3B KIF9 KLK12 KPNA2 LARS2 LRBA LRRC4C LRRC59 LRRC8A MAPK12 MAPKAPK5 MCCC2 MCM6 MEOX2 METTL25B MMACHC MOB3B MPHOSPH9 MRPL35 MRPL39 MRPS7 MYO19 NANP NCAPG NDC1 NLGN2 NOA1 NOTCH4 NOX1 NUDCD2 NUDT10 NUMBL NUP54 NUP85 ORC1 OXNAD1 PACRGL PAICS PAQR6 PARPBP PCDHB2 PDSS1 PDSS2 PHF1 PIGU PKP2 PLEC PLN PMM2 PNPLA4 POC1B POP1 PRG4 PSMA7 PSMB9 PSRC1 PTCD3 PTPN18 PTPRU PXDNL R3HDM1 RAB11FIP4 RBP7 RCC1 REXO2 RFFL RHOD RNF157 RTN4IP1 S100A13 SACK1F SALL1 SCARA3 SCG2 SDAD1 SELENOI SFPQ SH3GL3 SHQ1 SIX4 SLC44A3 SPARCL1 SPRR4 SRSF1 SSX2IP STIL SUSD4 TAP1 TFB1M TGFA TMEM91 TNFRSF11A TOMM22 TOPBP1 TRA2B TRMT61B TRUB1 TTC12 TTC27 TUBA1C UBE2I UGT8 UQCRC1 UQCRFS1 USP7 UTP15 UTP18 VAV3 XRCC6 YAE1 ZDHHC3 ZFP69B ZNF552 ZSCAN5A
